Source: Rummagene, which extracts columns of genes from supplementary tables. Genes are given as human symbols even where the study used another organism, and not in the table's order.

Genes (361): ABI1 ACOX2 ACSBG1 ACTB ACTN2 ACTR2 ADK ADRB2 AFF1 AGER AGR2 AHCTF1 AIF1L AKAP1 AKT1 AKT2 ALAD ALDOA ALDOC AMH ANAPC10 ANKRD20A1 ANKRD50 ANPEP ANXA2 ANXA3 AOC3 AP2M1 APC APOB APP AQP5 ARFGEF3 ARHGAP1 ARRB2 ASB5 ATF2 ATF3 ATOH1 ATP5MC1 ATP6V0D2 ATP6V1G3 AURKB AVPI1 AXIN1 AXIN2 BAD BAK1 BCL10 BCL2L1 BID BIRC3 BOK BPGM BRCA1 BSND BST2 C11orf71 C1QBP C1QL2 CADPS2 CALM1 CALM2 CAT CCDC8 CCL5 CCNA2 CCNB1 CCND2 CCR2 CCR8 CCRL2 CCT6B CD276 CD9 CDA CDC20 CDK1 CDK2 CDS1 CEBPB CEL CETN2 CHAC1 CHCHD10 CHD7 CHRNA3 CHRNB1 CHST12 CITED1 CKM CKS2 CLDN18 CLDN20 CLDN23 CLDN4 CLIC5 COCH COL16A1 COL1A1 COL3A1 COQ10B COXFA4 CRIM1 CSK CSNK1E CTNNBIP1 CTNND1 CTSE CTSH CTSV CUL1 CYP26B1 CYSTM1 DBI DCN DDX5 DES DHCR7 DLK1 DMRT1 DMRT3 DPYSL3 DSP DTX1 DUSP1 DVL3 E2F1 EFNA1 EGFR EIF2B5 EIF2S2 EIF4A1 EIF4E3 EIF4G2 ELN EMX2 ENG ENPP2 EPCAM EPHA1 EPHA5 EPS8 ESAM EZR FABP2 FAM3D FBN1 FERMT2 FGB FGF7 FGF8 FGFR1 FN1 FOXA1 FOXI1 FRAT1 FST FZD6 GADD45A GALNTL6 GATA2 GDE1 GJB1 GLIPR1 GLRX2 GNG2 GP1BA GPX1 GSTA4 GUCA2B GZMA H2AZ1 H2BC3 H3-3A HERPUD1 HES5 HEY2 HIF3A HIPK2 HNF4A HS3ST6 HSD3B7 HSPB1 HSPE1 IAPP IFI44 IFNAR1 IGFBP7 IGSF1 IL10 IL1R2 ILF3 INHA IRF1 IRF3 IRF7 ITGA10 ITGB3BP ITLN1 ITM2B IVL JAG1 JAK2 KAT2A KIAA1614 KIF20A KIF5B KLF10 KLF5 KRT18 KRT19 LAMA4 LAMC1 LAPTM4A LBH LEF1 LGALS2 LMO2 LMO4 LY6D LYN LYPD2 MAFG MAGI2 MAL MAPK8 MARCKS MCM5 MESP1 MEST MGP MGST1 MT-CO1 MT-ND2 MT3 MUC20 MVK NAP1L1 NDUFA2 NDUFS6 NDUFV1 NEDD1 NHP2 NLK NOP16 NOX4 NPY1R NSG2 NUP153 ONECUT2 PAM PARD3 PCBD1 PCDH20 PDE4A PECAM1 PEX7 PGA5 PGAM1 PGAM2 PGLYRP1 PGR PHF7 PIP5K1B PITX2 PLAUR PLD4 PLEKHS1 PLPP3 PODXL POLDIP3 POLR3F PPP2CA PPY PRDX5 PRDX6 PRKAR2B PRSS35 PRSS57 PSAT1 PSEN1 PSMA1 PSMA2 PSMA5 PSMA7 PSMB2 PSMB4 PSMB6 PTGES PTGR1 PTGS2 PTH1R PTK2 PTPRC PTPRU PURA RAC3 RBP4 RHOC RND2 ROCK1 RPS26 RRBP1 S100A11 S100A4 S100A6 SALL1 SERPINB9 SFRP1 SHISA5 SIVA1 SLC1A3 SLC6A13 SMAD6 SMURF2 SNAI1 SORBS1 SPARC SPARCL1 SPRY4 STAP1 STMN2 SULF1 SUMO1 SUPT4H1 TAL1 TFAP2C TGFB1 TGIF1 TGIF2 THRB TLE1 TMED10 TMEM158 TMPRSS6 TPGS1 TPM4 TRIM33 TSPYL2 TTC36 TTLL11 TUBB TUBB4A TXNRD2 TYROBP UBE2D3 UBE2J1 UBE2J2 UBE2L6 UPK1A USP9X WDR12 WFDC2 WNT7B XCL1 XIAP YIPF6 ZFHX3 ZIC2 ZIC3
Column: pnas.2322203121.sd15.xlsx-Sheet1-BID

Genes (343): AADAT ABCC6 ACADS ACSS2 ADAM9 ADD3 AGER AHCY AKAP10 AKAP13 AKT1 AKT2 ALOX12 AOX1 APLP1 APOE AQP2 AQP3 AQP9 ARHGAP24 ARMCX1 ARTN ASRGL1 ATF3 ATP10D ATP5MC1 AXL BAX BCL2 BEX2 BID BLK BMP4 C16orf89 C1QL3 CADM1 CALM2 CALM3 CALR CAMK1D CAPSL CBLN1 CBX1 CBX3 CCL7 CCND1 CD24 CD300LG CD4 CD44 CDC27 CDC42BPA CDC42EP1 CDC45 CDKN1A CDKN1C CEACAM1 CEBPE CEP164 CHD7 CIMAP3 CKB CLCN6 CLDN10 CLDN11 CLDN3 CLDN4 CLIP4 CMAS CNTN1 COCH COL18A1 COL6A2 COQ8A CORO1A CORO1B COX5B COX7B2 CPS1 CREBBP CRISPLD1 CROT CRYAB CSDE1 CSNK1D CST8 CTSC CTSL CTSS CXXC4 CYBA DBI DBN1 DCTN1 DES DGAT1 DLL1 DMRTA1 DNAJC10 DNMT1 DOCK1 DTNA DUOXA1 DUSP7 DUSP9 DVL1 E2F1 E2F2 EAF2 EDN1 EEF1G EGFL7 EGLN2 EIF3F EIF4A2 EIF4EBP1 ELK1 ELK4 ELOVL5 ENO2 EP300 EPAS1 EPHX1 EPYC ERH ETV5 FABP5 FAM220A FASTKD4 FBN1 FCGR1A FGA FGF10 FGF2 FGF8 FGF9 FGFR2 FLOT2 FN1 FOXI1 FOXO3 FSTL1 FUBP1 FURIN FXYD2 FZD4 GAS1 GET3 GJB2 GJC1 GNAI1 GNAI2 GNG3 GNPAT GPX1 GSN H4C8 HADH HAPLN1 HDGFL3 HEPACAM2 HES1 HESX1 HIF1AN HSP90AA1 HSP90B1 HTRA1 ICOSLG ID1 IFITM2 IFNAR2 IGF2 IL3RA ILK INHBA INPPL1 IRAK4 IRF2 IRF7 IRX1 ITGA10 ITGAD ITGAM ITGB3 ITIH5 ITPR3 JAG1 JAK1 JAK3 JUND KAT2A KLF4 KLF9 KLHL23 KNG1 KRT19 KRT4 KRT8 KRTCAP2 L1CAM LAMA1 LAMP3 LAMTOR5 LAT2 LEF1 LGALS3 LIG1 LIMCH1 LMOD1 LOX LPCAT1 LPL LRR1 LRRFIP1 LSP1 LTA MAL MAPK8 MAPRE2 MB MCM7 MEN1 MEST MFNG MGST3 MMP9 MOGAT2 MSLN MT-CO1 MUC5AC NCMAP NCOR1 NDC80 NDUFV3 NFKB1 NFYA NKX3-1 NKX3-2 NNAT NOS2 NPAS1 NR4A1 NRK NSL1 ODF1 P2RY13 P4HA2 PALLD PALS1 PATE4 PDGFD PDLIM3 PFKP PGAP2 PIN1 PLXNA4 PML PMP22 PODN POLA2 POLD3 POLD4 PPM1A PPP1R1B PRKAR2A PRSS16 PSMA2 PSMA3 PSMA6 PSMB1 PSMB3 PSMB5 PSMB7 PTK2 PTK2B PTPN1 PTPRF PTPRZ1 PYGB RANBP3 REG3G RER1 RHOBTB3 RPL35 RPS27A RUNX2 S100A1 S100A10 S100A4 SCNN1A SINHCAF SIX1 SLC12A2 SLC22A17 SLC25A4 SLC41A2 SLC7A8 SMAD7 SMIM24 SNW1 SNX2 SOX2 SPP1 SRC SRGN SRP9 SRRM2 STAP1 SUCO TAL1 TANK TCL1A TFAP2C TFCP2L1 TGFB1 TGIF1 THRB THY1 TIMP1 TINAGL1 TMBIM4 TMEM86A TNFRSF12A TNFRSF18 TNNI1 TPST2 TPX2 TSPAN7 TTK TTR ULK1 UPK1A UQCR11 USP18 VEGFA WFDC3 WNT2 XAF1 YEATS2 YPEL1 ZFP36 ZFP42 ZIC3
Column: pnas.2322203121.sd15.xlsx-Sheet1-MDM4

Genes (350): A4GALT AATF ABCC4 ABCD2 ABCG1 ACRBP ACSL4 ADA AGPAT1 AHNAK2 AHSA1 AK4 AKT1 AKT2 ALCAM ALOX15 ALPL AMBP AMOTL1 ANKRD27 ANXA3 APC APCS ARF3 ARL16 ARL6IP5 ARX ASB4 ATF3 ATOH1 ATP13A5 ATP1B1 ATP6V1C2 B2M B9D1 BCL2 BCL9 BID BIRC5 BRAF BSG BST2 BUB1 C1QL4 C1R CADM2 CADM3 CALM3 CALR CAMK4 CAMP CAPZA1 CCDC102A CCT3 CD74 CDK6 CDKN1B CDS1 CELF6 CENPI CES3 CFAP119 CHEK1 CHN2 CIRBP CITED4 CLDN10 CLDN3 CLDN5 CLDN7 CLIC1 CLIC6 CLNS1A CLTC CLVS1 CNMD CNTN6 COCH COL3A1 COL4A3 COL4A4 COL8A2 COX5A COXFA4L2 CPED1 CRIP2 CRISPLD2 CRYAB CSMD1 CSNK1E CSRP1 CTHRC1 CTSE CTXN1 CUBN CYC1 CYP39A1 DAAM1 DAG1 DCBLD2 DDX18 DEK DENND2C DHRS3 DIXDC1 DLL4 DMBT1 DPT DTX4 DUSP6 DYNC1H1 E2F2 E2F3 ECI1 EDNRB EFHC2 EFHD2 EGFL7 EIF4B ELF5 ELOVL7 ENO3 EREG ERH ERLN ESAM ESD ESRRG EVA1A FAM110D FBXL15 FBXO27 FCER1G FGB FGF10 FGF9 FGFR1 FGFR3 FGG FKBP11 FLNB FLOT2 FMR1NB FOXA1 FOXP1 FTH1 FZD9 G6PD GADD45A GATA1 GDE1 GDF10 GDF3 GIMAP7 GJA1 GJB3 GPC3 GPM6A GPM6B GPR143 GRN GSG1 GSK3B GSTM1 GSTO1 GYPA HDAC1 HEPACAM2 HERC2 HES1 HIBCH HMCES HMGB1 HMGB3 HMGN2 HMGN5 HSP90AA1 HSPA1B HSPB6 HTRA3 ICAM1 ID2 IFNAR1 IFNB1 IFRD1 IGFBP2 IGFBP3 IL2 IRF3 IRF7 IRX3 ITGA1 ITGA5 JAK2 KAT6A KCP KIF1B KLF4 KLHL12 KRT8 LAMC1 LAMC2 LBP LCAT LCK LDHA LFNG LGALS2 LGALS3BP LIF LRPAP1 LST1 MAD2L1 MAFF MAL MAP3K1 MAPK8IP3 MAPK9 MAPRE1 MAX MELK MLLT11 MMD MMP7 MRPL23 MRPL28 MT-ND1 MYH10 MYL7 NCOR2 NDUFA7 NEUROG3 NFKBIB NHERF1 NISCH NLRP10 NOD2 NODAL NOG NSG1 NUCB2 NUP205 NUP43 NUP62CL OMD PAM PCNA PDGFRB PGK1 PHC1 PIK3R1 PIMREG PLA2G12A PLAU PLG PLPP1 POLR3GL PPARD PPP3R1 PROZ PRSS12 PRTG PSIP1 PSMA3 PSMA4 PSMA7 PSMB2 PSMB4 PSMB6 PSMB8 PTH1R PTPN11 RAB25 RAI2 RAP1A RBL1 RBP4 RFC2 RHOB RPL14 RPL39 RPL41 RPS6KA2 RSRP1 RYR2 S100A11 S100A6 S100G SC5D SEMA3C SERPINE2 SERPINI1 SESN1 SFN SLC12A2 SLC16A3 SLC30A8 SLC5A6 SLC6A15 SLC7A8 SMAD3 SMARCA4 SMARCC1 SMC4 SMIM1 SMPX SMURF1 SORD SOX21 SP1 SPRR2G SPTB STAP1 STAT3 SULF1 TDRP TFDP1 TGFBR1 TGM2 TINAGL1 TKT TLE5 TLN1 TMEM176B TMEM268 TPD52L1 TRAPPC5 TSC22D1 TSPAN1 TUBB4A TUBB6 TUBGCP3 TWIST1 UCK1 UHRF1 UQCRH USP31 VAMP8 VASP VHL VWA7 WASF1 WNT4 WNT6 WNT7B XBP1 YWHAB YWHAG ZCCHC3 ZFP42
Column: pnas.2322203121.sd15.xlsx-Sheet1-BAX

Genes (345): AARD ABCA3 ABCD1 ABCG2 ACSBG1 ACSL4 ADAM15 ADAM2 ADAMTS19 ADAMTS2 ADRB1 AIDA AIF1 AKT2 AKT3 ALAD ALDH1A1 ALDH1L1 ALDH3A2 ALKBH7 ALOX15 AMPD3 ANP32E APOA5 APOE AQP5 AREG ARF1 ARF4 ARHGAP6 ARID3B ASB17 ASCL4 ATF4 ATF6B ATM ATOH1 ATP6V1C2 ATP6V1F ATP6V1G3 ATXN1 B2M B9D1 BARX2 BAX BCAM BEX2 BIN3 BNC1 BSG BUB1 BUB1B C1QBP C1QC C1QTNF1 C3AR1 C3orf52 CALR CAMK4 CASP3 CASP9 CAV1 CCN2 CD24 CD2BP2 CD3D CD63 CD74 CD79B CD96 CDC6 CDH2 CDKN1A CDKN2A CDPF1 CDS1 CEP250 CEP55 CFAP61 CHCHD10 CHCHD2 CHRD CITED1 CKAP4 CLDN19 CLDN6 CLDN7 CLIC4 CLTC CNGB3 CNTNAP2 COCH COL3A1 COL6A1 COL6A2 COTL1 COX5A COX6C CREBBP CSRNP1 CTSB CTSK CYSTM1 DCN DCTN1 DCTN2 DDAH2 DDIT3 DEFB1 DIXDC1 DKK2 DLC1 DLX1 DNAJC15 DNER DSC2 DUT E2F4 ECM1 EFNB2 EGFR EIF2S1 EIF4E EIF5A ELOVL1 ELOVL2 ELOVL5 EMC10 EMP1 ENO3 ENPP2 ENTPD5 EPHA4 ERBB2 ERP29 ESPL1 ETNK2 EYA1 F2 FABP1 FADS2 FAM162A FAM216A FAM229A FBLN2 FBN2 FDXR FGFR1 FGFR2 FGFR4 FGG FHOD3 FIBIN FKBP1A FKBP8 FLG FLNB FLT1 FOXN1 FOXO1 FOXQ1 FRAT1 FSCN1 FTL FURIN FXYD2 GABARAPL1 GABARAPL2 GDE1 GDNF GJB5 GPX2 GRB2 H2BC1 H4C16 HBEGF HDAC2 HDGF HEPACAM2 HEXB HMGCL HOXA3 HOXC6 HRAS HSP90AA1 HSP90B1 HSPA5 ID1 ID3 IFIH1 IFITM3 IGF1 IGF1R INHBA INSM1 IRF1 IRF3 IRF4 ITGA4 ITGB1 ITGB2 ITM2B ITPKB JAM2 JUN KHSRP KRT18 KRT19 LAMC2 LCN2 LEMD3 LIG1 LMNA LRP2 LUM LY6E LYAR MAFF MAGEA1 MAPK1 MAPK14 MARCKSL1 MAX MGARP MLLT10 MMP1 MMP7 MMS22L MRLN MSRA MSX1 MTHFD2 MYC MYL12A MYL12B MYOZ2 NCK1 NDUFA1 NECTIN3 NFKB2 NFKBIA NINL NIP7 NKX3-2 NKX6-1 NOTCH1 NUCB1 OASL OLAH P4HA1 PARD6G PDZK1 PHC1 PHLDA2 PIK3CA PIN1 PKIG PLAUR POLA1 POLR3C PPARG PPARGC1A PRICKLE1 PROC PRPF19 PSAT1 PSMA4 PSMA5 PSMB1 PSMB3 PSMB5 PSMB7 PSMB9 PSMG3 PTCH1 PTGR1 PTK2 PTPRB RAP1B RDH11 RFC3 RNF144B RPL18A RPS6 RPS6KA3 RPS8 RSRP1 RXRB S100A10 S100A11 S1PR1 SAP30 SBSN SBSPON SCP2 SDC1 SERPING1 SETD7 SGCG SHH SKA1 SKA2 SLC1A6 SLC25A17 SLC35D1 SLC4A1 SMARCE1 SMURF2 SOX11 SPARC SPHK1 SPIB SPP1 SPRR2F TAF12 TBXT TENM4 TFDP1 TGFBR2 TGIF2 TH TMBIM4 TMEM147 TMEM176A TMEM184A TMEM86A TMSB4X TNFAIP2 TNFRSF1A TP53 TSHZ1 TSPAN8 TUBB UBE2A UNC5B UNG UPP1 UQCRB UROD USP29 VCAN WFDC1 WNT5A WNT6 YBX2
Column: pnas.2322203121.sd15.xlsx-Sheet1-MDM2

Genes (347): AADAC ABL2 ACADL ACIN1 ADAM12 ADAM19 ADGRF4 AGFG1 AIFM1 AIMP1 AKAP7 AKT3 ALDH1A3 ALDH7A1 ANAPC1 ANGPTL6 ANKRD2 ANXA4 ANXA5 AP1S3 APOA4 APOC1 APOE APOL3 ARHGAP1 ARHGAP20 ASB11 ASCL1 ATAT1 ATP1A1 ATP1B1 ATP5F1C AXIN1 AZU1 BCL11A BCL2 BEX1 BHMT BLVRB BMP6 C1QTNF2 C2 C4B C5AR1 C9 CAMK1D CAMK2A CAP2 CASP9 CASQ2 CBFA2T2 CBY1 CCNB2 CCND1 CCT4 CD14 CD24 CD63 CD9 CD93 CDC20 CDC42EP5 CDH5 CDK1 CDKN1B CDO1 CEL CENPA CENPF CEP164 CEP43 CFB CHCHD10 CHST12 CHST2 CLASP1 CLCN5 CLDN19 CLDN7 CLU CNN1 CNTN1 COQ10B COX5A CPB1 CRIP2 CSNK2A2 CSPG5 CSRP1 CTBP2 CTHRC1 CTNNA1 CTSZ CUL2 CYP7A1 CYSTM1 DECR1 DEFB1 DGKH DKK1 DLL1 DLX2 DNAJC3 DNMT3A DOK4 DSG3 DTX1 DYNC1H1 E2F5 EDEM2 EEF1G EGR1 EGR3 EIF4A1 EIF4B EIF4EBP1 EIF5A2 ELAVL2 ENO3 ENTREP1 EOMES EPHX1 EPO ERRFI1 EVA1B EYA1 F10 F13A1 FADS2 FBXW7 FGFR3 FLT4 FOXA1 FOXD1 FOXH1 FOXL2 FOXO1 FOXP2 FOXP3 FREM2 FRMPD1 FRMPD4 FXYD3 G6PC2 GADD45G GJB3 GLUL GM2A GNA15 GPX1 GRB10 GSS GSTM1 GTF2B GTF2IRD1 H2AC11 H2AX HBQ1 HEBP1 HEPACAM2 HES1 HMCN1 HMGB2 HMGCR HRC HSD17B11 HSPB7 HSPE1 HSPH1 ICOS IGF2 IGFBP1 IGFBPL1 IKBKB IL17RB IL33R INA INKA2 IQGAP1 IRF1 IRF2 IRF3 IRF5 ITGA1 ITGA11 ITGA3 ITGB3 ITM2B JAK1 JAML JUP KL KMO KRT17 KRT18 KRT6B KRT8 LAMB1 LGALS3BP LPL LRG1 LRRC26 LY6S MAF MAP2K2 MAP3K7 MAPRE1 MBP MCL1 MCRIP1 MDK MDM4 METTL24 MGARP MIA MMP14 MMP2 MMP9 MRPL45 MSX2 MYD88 MYL9 MYO6 NAA38 NBL1 NCALD NCOR2 NF1 NFIL3 NFKBIA NHP2 NOTO NPC2 NR4A1 NRP1 NUAK1 NUCB2 NUP210 NUP43 NUPR1 OCRL OLFML3 ONECUT1 PAFAH1B1 PARD6B PARP1 PDGFB PDK1 PERP PEX2 PFKFB3 PHOX2A PIDD1 PLET1 PLXND1 PMM2 POLD1 PPARD PRM3 PRNP PRSS23 PRTG PSCA PSMA5 PSMA6 PSMB10 PSMB2 PSMB4 PSMB6 PSMB8 PTP4A1 RAB24 RAC2 RANGRF RASGRP1 RASGRP2 RBP7 RBPMS RCN3 RET RFC4 RIF1 RPA1 RPL14 RPS13 RPS27A RPS6KB1 RRAGD RRP9 RUNX2 RXRG RYK S100A1 S100A11 SAMD3 SERPINB9 SHC1 SIX1 SKI SLC12A1 SLC2A3 SLC41A1 SLC6A12 SLIRP SMIM14 SOD3 SORCS1 SP5 SPIC SPINK1 SSR4 STAP1 STAT5B STK31 STRA6 SUN2 SYCE1 SYCP2L TACSTD2 TAGLN TAL1 TBX21 TFDP1 TFPI TGFBR2 TGIF1 TGIF2 TGM4 THBS1 THBS2 TIMP1 TMBIM4 TMEM176B TP53 TRIM10 TUBA1C TUBB4B TXN UBC UBE2D1 UBE2J1 UBE2L3 VEZF1 VSIG1 WDR74 YWHAB ZYX
Column: pnas.2322203121.sd15.xlsx-Sheet1-CASP3

Genes (341): AARD ACAA1 ACOXL ACTN4 ACVR1B ADAM28 ADAR AGPAT2 AK3 AK6 AKAP13 AKT1 ALDH2 ALDOB ALX1 AMBN AMH AMMECR1 ANKRD29 ANO6 ANP32B AP1S2 APOC1 ARL9 ASAH1 ASB5 ASCL1 ATG13 ATP5F1B ATP5IF1 ATP5PB ATP8B1 ATRNL1 AXIN1 AZGP1 BAMBI BASP1 BCL11B BCL2 BHLHE40 BLNK BLOC1S6 BMP1 BMPR1A BNC1 BYSL C1QBP C1QTNF3 C6 CACNA1B CADM3 CAPN1 CAPN12 CASP1 CASP3 CASP6 CBL CCN1 CCND1 CDC25A CDC42EP2 CDC6 CDH2 CDK8 CDKN1A CDKN2A CDKN2C CEACAM5 CETN2 CFC1 CHCHD10 CIRBP CKB CLDN10 CLDN12 CLIC4 CMKLR1 COL11A1 COL3A1 COL7A1 COX7A1 CPA2 CRIP1 CRIP2 CRYBA2 CSTB CTNNA1 CTNNB1 CTSC CTSL CTSS CUL9 CYP26A1 CYSTM1 DACT2 DCAF11 DCC DCTPP1 DEFB1 DKK4 DLL3 DNMT1 DPF3 DPP4 DRC3 DTX2 DUOX1 DUSP1 DVL1 E2F1 EDA EDEM1 EFHD2 EHBP1 ELN EPHA1 ERMN ERRFI1 EXOSC2 EYA2 FABP5 FAM162A FAP FECH FEN1 FFAR2 FGF10 FGF3 FGFR1OP2 FGFR4 FKBP2 FKBP4 FMO3 FN1 FOLR2 FOS FST FSTL3 FUS FZD5 GABRA5 GAR1 GATA6 GCG GDF3 GJA1 GJC2 GLB1L2 GLUL GNAI2 GNAS GPC4 GSN GSTA3 H2AC20 HACL1 HAPLN1 HDAC1 HDAC2 HES5 HESX1 HINT2 HLA-A HMBS HMGN3 HSD17B7 HSP90AA1 HSPA5 HTRA3 HVCN1 ICA1 ID3 IDH1 IER2 IER3IP1 IFI44L IGFBP7 IKBKB IKBKG IL13RA2 IL1B IL23R ILRUN INCENP IRF3 IRF6 ITGAV ITGB3 ITGB4 JUND KAT2A KAT5 KHDC1L KIAA1217 KLB KLF4 KLK6 KPNA1 KRT23 LAMA1 LATS2 LGALS2 LRRN4CL LY6S MAN1A1 MAP2K2 MAPRE1 MAX MEF2C MFSD1 MKRN1 MLST8 MOXD1 MRAP MSX1 MT-CO1 MT-ND3 MYC MYH10 NAA11 NAPSA NASP NDRG1 NDUFA1 NDUFS6 NECTIN1 NEO1 NEURL1 NFKBIB NKAIN3 NMRAL1 NOG NPM1 NRAS NREP NRIP1 NUCKS1 NUP188 NUPR1 OLR1 ORC6 ORM1 P4HA1 PCYT1B PDCD10 PDLIM4 PEBP1 PFKM PIK3R1 PIKFYVE PKM PLA2R1 PLAUR PLEK PLOD2 PMM1 POLD2 POLR1D PPP1R1B PRDM2 PRKAR2B PSCA PSMA6 PSMA7 PSMB3 PSMB5 PSMB7 PSMB9 PSMC1 PSME4 RAC1 RAC2 RACGAP1 RAN RASA1 RBP4 RCN3 RFC5 RHBG RIIAD1 RNASE4 RNF128 ROCK1 RPL11 RPL13 RPS18 RRAGD RRP8 S100G SAT1 SDC4 SEC61G SELENOP SERPINB9 SFN SIGLEC1 SLC12A3 SLC2A3 SMAD2 SMAD3 SMURF2 SNRPD2 SOS1 SP1 SPA17 SRXN1 SSBP1 STAT3 STAT5A TACSTD2 TCEAL9 TCF20 TGFA TIMP4 TLR2 TMBIM4 TMBIM6 TMEM88 TMPRSS2 TMSB4X TNF TNNT1 TNXB TOX2 TPBG TPM1 TRH TSPAN1 TUBB3 TUBB6 UBE2D3 UBE2S VCAM1 VDR VEGFA VGLL2 VLDLR XPO1 YJU2B YWHAQ ZFP36
Column: pnas.2322203121.sd15.xlsx-Sheet1-LRDD

Genes (353): ABCA3 ABCC8 ABHD2 ADAD1 ADAM8 AGPAT3 AKAP1 AKNAD1 AKT3 ALDH1A1 ALDH2 ALDOA ANKRD37 ANP32B ANXA1 ANXA13 APEX1 APLNR APOBEC2 APOM ASB6 ASCL1 ASCL2 ASS1 ATF4 ATOH8 ATP5MC1 ATP5PD ATP6AP2 ATP6V0B ATP6V0D2 ATP6V1F AUH B2M B3GNT2 BAZ1A BCL2 BEX1 BEX3 BMI1 BMP3 BMP4 BNIP3L BRAF BSG BTBD3 BTN1A1 C1QTNF3 C1QTNF4 C2 CACNA1D CACYBP CAD CADM1 CAMKK2 CARD19 CASP7 CAV1 CCDC86 CCN1 CCNA2 CCNC CCR9 CD44 CD7 CDC25B CDK1 CDK5 CDKN1B CDKN2A CENPE CHD7 CHRNA7 CHRNB4 CITED1 CKM CLASP1 CLDN10 CLDN4 CLDN7 CLEC1A CMTM7 COBL COL2A1 COPS6 COQ10B CORO1A COX4I2 COX7B CPEB3 CPSF4L CREG1 CRIP1 CRYAB CSF2RA CSF3R CSNK1E CTBP1 CTNNB1 CTNND1 CTSB CTSC CXADR CYP26A1 DBI DCX DES DKK3 DLG2 DLL4 DNAJC3 DOK5 DPP4 DTX4 DUOXA1 DUSP22 DVL2 DYNLL2 DYNLT3 E2F3 EFNA5 EMILIN1 ENTREP1 ERMAP ERP29 ERRFI1 ESAM ETS2 ETV5 EXOC3 F3 FAM180A FASN FDPS FGF2 FGF8 FGFBP1 FGFR2 FLYWCH2 FNTA FOS FOXA3 FOXQ1 FRS2 FST FSTL3 FTH1 FXYD3 FZD1 GAB2 GALNT11 GALNT18 GDPD3 GIT1 GJA1 GJC1 GJD2 GLDC GLDN GNAS GNG5 GPAT4 GRAMD4 GSN GSTA4 GUCA2A HAO2 HDAC2 HEXB HEYL HIPK2 HMGCS2 HMGN5 HS3ST1 HSD17B10 HSP90B1 HSPB1 HSPD1 HYCC1 ID2 IDH1 IFITM2 IFITM3 IFT20 IGF1 IL1A INTS6L IRF4 IRF7 ISG20 ITGB2 ITGB6 JAG1 JAM3 KANK1 KIF2A KIF3B KLK1 KPNB1 KRT18 KRT23 KRTAP17-1 L1TD1 LAMA1 LARGE1 LDHB LFNG LGALS7 LHX1 LIMS2 LIN28B LMNA LOXL2 LRPAP1 LY6D LY86 MAP2K1 MAP3K1 MAPK3 MAST4 ME1 MMP2 MON2 MORC1 MPO MRPS6 MSC MSN MT-ND5 MTMR4 MUC6 NCALD NCBP2 NCOA1 NDUFC2 NECTIN2 NEK2 NFIX NFKBIA NINL NOP14 NOTCH1 NPM1 NQO1 NR2F1 NTS NUDT21 NUPR1 OAS3 OPALIN ORC3 OSGIN2 PCBP2 PCP4L1 PDGFA PDGFRA PDIA6 PDZD4 PGA5 PGRMC1 PHLDA1 PIPOX PITX2 PLG POGLUT1 POLD3 POLE PPP2R2B PPP3CB PRKAR2B PRKCG PRLR PSMA7 PSMB1 PSMB10 PSMB4 PSMB6 PSMB8 PSMC2 PTGER4 PTGIS PTH1R RAB27B RASL11A RELN RHOA RIGI RPA1 RPL14 RPL41 RPS6 RUNX1T1 RXRA RXRB S100A10 SBSN SDC1 SFMBT2 SGMS1 SHH SHROOM3 SKI SLC25A5 SLC2A1 SLC6A1 SLC7A8 SLC8B1 SMAD7 SMIM1 SMIM3 SPP1 SPP2 SRC SRSF1 SSR3 STK31 STMN1 STX11 SULT1C2 TAB1 TAGLN TALDO1 TAPT1 TBK1 TEAD4 TFCP2L1 TFF1 TGIF1 TINF2 TKT TMEM97 TOGARAM1 TPO TREX1 TSC2 TSPAN1 TTK TUBA1A TUBB2B TULP2 TUT7 TYROBP UBE2E3 UBE2O UPK1A VGLL2 VIT VWF WARS1 YBX1 ZBTB17 ZFYVE16 ZP3
Column: pnas.2322203121.sd15.xlsx-Sheet1-RFWD2

Genes (347): ABCG1 ACSL6 ACTR3 ADAD1 ADAM15 ADAM19 ADIG ADK ADM ADORA1 AEN AFAP1L1 AGPAT4 AIF1 AIRE AKAP10 AKR1C3 AKT1 AKT2 ALCAM ALDH1A1 ALDH3A2 ANAPC11 ANO6 ANXA1 ANXA3 ANXA5 APLNR AQP5 ARFGEF2 ARID3B ARPC1B ASB7 ASCL2 ASTN1 ATF6 ATP5F1B ATP5PB ATP6AP2 ATP6V0A1 ATP6V0E2 ATP6V1A BATF3 BAX BCAR1 BCAT1 BCL7C BEX2 BEX4 BMP2 BMP3 BRD2 BTG1 C1QL1 C1QTNF5 C3AR1 CACNA1E CADM3 CALCB CALU CAP2 CASP8 CATSPERQ CAV1 CCDC88A CCL5 CCNL1 CCNT1 CCT5 CD28 CD48 CD52 CD63 CD68 CDH2 CDH24 CDK4 CDK6 CDKN1A CENPP CFH CHEK1 CHEK2 CHRNB2 CHUK CLASP1 CLCNKB CLDN14 CLDN8 CLEC4M CLIC6 COL11A2 COL18A1 COL1A1 COL4A1 COL4A2 COL4A5 COL6A2 COL8A1 COQ10B COX5A COX8A CPE CRIP1 CRLF3 CRP CRYAB CSF1R CSRP2 CST3 CTBP1 CTNNA1 CTNND1 CTSL CXCL12 CYTH4 DAPK1 DAPK2 DCAF12L1 DCK DDX4 DDX60 DEFB1 DEGS2 DKK1 DLGAP3 DLK1 DMBT1 DNER DRAM1 DSTN E2F1 E2F8 EGFL7 EGLN3 EIF2AK1 ELAVL2 EMP2 ENPP1 EP300 ERMP1 FAM161A FAM229B FAM3D FBXW7 FEZF2 FGA FGFR1 FGFR3 FHL1 FKBP1A FKBP3 FNDC3A FTH1 FZD2 FZD3 FZD6 GATA2 GATA4 GBP2 GCAT GDF2 GJA1 GJA10 GNG10 GNG3 GPX3 GRB2 GREB1 H2BC11 HIPK2 HLA-DQA1 HOPX HRAS HSD17B11 HSPB1 IDH2 IFT74 IHH IL2RG IL33 ILF2 IRF5 ISCU ITGB3 ITGB3BP ITGB4 ITGB7 JAG2 JAK1 KIF23 KLHDC7A KLKB1 KPNA2 KRT19 KRT20 KRT4 KRT7 KRT8 KRTCAP2 LGMN LIF LMO4 LRG1 LRP2 LRPAP1 MAP2K1 MAPK14 MAPT MCM7 MED1 MED10 MESD MFGE8 MGLL MME MORC4 MRPS16 MYOZ1 NDRG1 NELFE NFE2L3 NKG7 NMI NPL NPM1 NR2F2 NRARP NTF3 NUDC NUP205 NUP62 NUP62CL OASL OTX2 OXCT1 OXSR1 PAFAH1B1 PAX4 PDGFRA PDGFRB PDIA3 PEX6 PIK3CA PIN1 PLAT PLK4 POLA2 POLE2 POLR1C PPM1A PPP1R15A PRDX2 PRKACB PRL PRTG PSMB1 PSMB2 PSMB5 PSMB7 PSMB9 PSMC1 PSMC3 PTK2 PTPRB PTPRF RB1 RBPJ RFNG RND3 RNF152 RPA2 RPL32 RPS2 RPS27L RPS6KB2 RPS9 RRM2 RTN1 S100G SACK1G SALL3 SAT1 SCD SCGN SDC2 SDHD SELENOP SERPINA10 SFN SH3RF2 SHISA5 SKIL SKP1 SLC16A11 SLC25A31 SLC26A4 SLC2A1 SLC34A3 SLC35F6 SLPI SMAD4 SMAD7 SMC1B SMIM1 SMYD2 SP8 SPARC SREBF2 SSR2 STAT6 SUPT16H SUSD3 SYK TAP1 TCF7L2 TCP1 TENT5C TFAM TFAP4 TFF3 TFRC TGM4 TM4SF1 TMED5 TMEM107 TMEM9 TMPRSS2 TNFSF10 TPI1 TST TUBB UBE2M UQCRB UTF1 VOPP1 VSIG1 WFDC2 WIF1 WNT3 WNT9B WTIP YWHAZ ZC3H3 ZFYVE9 ZNHIT2 ZPLD1
Column: pnas.2322203121.sd15.xlsx-Sheet1-PERP

Genes (342): AARS2 ABHD12 ACADM ACE ACTA2 ACTG1 ACTL6A ADAMTS14 ADCY3 AGER AHNAK AKAP12 AKT1 ALDH2 ALG13 ALOX12B ANTXR2 ANXA1 ANXA8 APP APPL1 APRT ARIH1 ARK2C ARL4A ARMCX2 ARPC1B ASB8 ASTN1 ATF3 ATF7 ATP1A2 ATP5IF1 ATP6V0D2 ATP6V1A B2M BAZ1A BCKDHA BCL11B BCL9L BEX2 BEX4 BHLHE40 BTF3L4 BTG2 C1QBP C1QTNF6 C4BPB CADM1 CADM2 CALCA CALU CAMKK1 CAPN6 CAPS CASP3 CASP6 CASP9 CAST CAV1 CAV2 CBFB CBX2 CCL25 CCL3 CCNI CCNT2 CD1D CD300LD CD5 CD59 CD74 CD81 CD86 CDH1 CDK4 CDKN1B CEP164 CFI CFL1 CHCHD10 CKAP4 CLDN20 CLDN3 CLDN6 CLEC14A CLIC1 CLPX COL1A2 COL6A3 COL7A1 COX4I1 COX6A2 COXFA4 CPOX CRABP1 CRAT CREB1 CRMP1 CSF2 CSRP3 CST3 CTHRC1 CTSB CYCS CYTL1 DBI DCTPP1 DDAH2 DDX4 DKK2 DLL3 DMP1 DMRT2 DNAJC15 DND1 DNMT3A DPYSL2 DRAM2 DTX1 E2F1 E2F3 E2F5 E4F1 EAF2 EDEM1 EGLN3 EHF EIF6 ELF5 EMD EMP2 ERO1A ESR1 ETV5 F11 FABP3 FBXO5 FBXW11 FCER1G FDPS FGFR2 FGFR4 FIBIN FKBP4 FKBP8 FLNC FOS FOXL2 FOXQ1 FRMD3 FTH1 FZD1 GALNT14 GATA6 GDF6 GDPD1 GDPD5 GJA3 GLRX2 GSTA3 GSTM5 GTF2F1 H2AC13 H2BC14 HAS2 HMGB2 HMGN2 HSP90AB1 HYOU1 ICAM2 IL15 IL18 IL1R2 IRF1 IRF2BPL IRF6 ITGA10 ITGA3 ITGA9 ITGAV ITIH2 ITM2B ITPKA JAK2 JAM2 KAT2A KIF15 KL KLF10 KPNA3 KRT7 L1TD1 LAMA3 LAMB1 LAMC2 LDHB LGALS1 LGALS3BP LGMN LGR4 LIMCH1 LY6E MAD2L1 MAP4K4 MATN3 MAVS MCCC1 MCM2 MGARP MGST3 MIMS2 MLYCD MMP11 MNS1 MRPL13 MRPL23 MSMB MSTN MSX1 MT-ND1 MUC1 MYC MYL6 MYO6 NAA38 NECTIN4 NFKBIA NHERF1 NME1 NOP2 NQO1 NUMB NUPR1 ODC1 ORC6 OTOA P4HA1 PC PCK1 PCM1 PCOLCE PCYT2 PDCD4 PIR PKM PLCG2 PLET1 PLK4 PLSCR1 PMM1 PPM1D PPP1R14A PRF1 PRKG2 PROM1 PSMB10 PSMB2 PSMB3 PSMB6 PSMB8 PSMC2 PSMC4 PTN RAB11A RAPGEF1 RBBP4 RBPMS2 RBX1 RFC4 ROR2 RPA3 RPL11 RPL41 RPN2 RYR1 S100A1 S100A6 S100G SCG3 SCNN1A SEC14L3 SELENOP SERF1A SFRP1 SIM2 SIN3B SKP2 SLC13A4 SLC16A2 SLC22A1 SLC2A1 SLC35H1 SLC4A1 SLC6A11 SLCO2A1 SMAD3 SMIM14 SNCA SOD1 SP1 SPI1 SPINK4 SRGN STAP1 STAR STAT5A STRA6 SYCP1 SYT13 TACSTD2 TAGLN2 TCF7L2 TERF2IP TGM2 TIMM17B TIMP2 TLE3 TLN1 TMBIM4 TMED2 TMEM235 TNC TPM1 TPM4 TSC1 TSC22D3 TUBB2A TUBG2 UBE2C UBE2Q2 UPK1A VIM WNT1 WNT6 WNT9A WSCD1 YWHAH ZC3H12A ZCCHC3 ZEB2 ZFHX3
Column: pnas.2322203121.sd15.xlsx-Sheet1-GADD45G

Genes (336): A2M ABAT ABHD2 ACP3 ACSS2 ACTN4 ACTR2 ADAT1 AGO1 AKT1 AKT2 ALDH3A1 ALDH3B2 ALDOC ALG8 ALOX15 ALOX5AP ANGPT1 ANP32B ANXA3 ANXA6 AP1S3 AP3B1 APOH APOM ARHGEF2 ARID3B ARNT ASB9 ASTN2 ATAD2 ATF3 ATP1B1 B2M B4GALT1 B4GALT7 BDNF BEX4 BGN BIRC5 BMP2 C1QTNF7 C3 C5 CA3 CADM1 CALCA CALD1 CALML4 CALN1 CAPG CASP3 CATSPERZ CAV1 CBLN1 CBS CBX1 CCN1 CCND1 CCND2 CD24 CD68 CD79B CD80 CD81 CDC20 CDH1 CDHR1 CDS1 CEBPB CENPW CHUK CITED1 CKMT2 CKS1B CLDN10 CLDN14 CLDN15 CLDN2 CLDN3 CLDN7 CLU CMPK1 COCH COL11A2 COL1A1 COL6A2 COLGALT1 COX7A2L COX8A CR2 CRABP1 CRABP2 CRK CRYBG2 CSNK2A1 CSRNP1 CSRP2 CSRP3 CTHRC1 CTNNBIP1 CTSC CUX1 CYBA CYP26A1 DAP DDX4 DHCR24 DKC1 DNER DPT DTX2 DUSP1 DVL2 DYNLL1 E2F2 EFNA3 EGF EHF EIF3B EMP1 ENDOD1 EP300 EPAS1 EPHX2 ERCC5 ETNK2 F7 FBN1 FBXW2 FGD1 FGF1 FGG FOLR1 FOXO1 FOXO3 FRS2 FUNDC2 FZD8 GAD2 GAS2 GATA6 GBP2 GBP3 GBP7 GDF2 GDF7 GIPC2 GJB2 GLIS1 GNPAT GPC3 GPRC5A GPX1 GPX3 GSDMA GSTM3 GSTO1 GSX2 GTF2H2 GZMB H2AC4 H2BC15 HEXB HHEX HMGB2 HMOX2 HOXA11 HS3ST1 HSD17B14 HSP90AA1 IBSP IGFBP7 IL20 IL24 INHA INSR IRF7 ITGAX KAT2B KDM3A KLB KLF1 KPNA4 KRT19 KRT8 LAMA4 LAMC1 LAPTM4A LCN2 LGALS3 LGALS9 LIN9 LMO7 LRPAP1 LRRC26 LY6S MAGED2 MAL MAP2K2 MAP3K1 MAPRE1 MB MCM6 ME1 MED12 MFSD1 MMP11 MMP14 MMP9 MPEG1 MPP1 MT3 MTPN MYD88 MYH9 MYL12B NAMPT NAPG NASP NCALD NCAPH NDN NDUFA6 NF2 NHERF1 NHERF2 NME5 NPM1 NR3C1 NTRK2 NUMB ORC3 OTOG OTX2 OVOL2 PAFAH1B1 PCBD1 PCGF6 PCNA PDPK1 PECAM1 PERP PEX11B PGLYRP1 PGM1 PGR PIK3R1 PIN1 PKLR PLAU PLK1 PLSCR1 PMM1 POLR1F POLR2H PPAN PPFIA4 PPP4C PRLR PRXL2A PSIP1 PSMB3 PSMB4 PSMB7 PSMB9 PSMC1 PSMC3 PSMC5 PTGER2 PTGES2 PTPN1 PTPN11 PTPRF RAB27A RALB RAP2C RAPGEF1 RBP4 RCC1 RELA RGS2 RGS5 RNF152 RPL13 RPS26 RPS5 RRM2 RRP9 S100A1 S100A6 SCGN SEC61G SELENOH SELENOP SELPLG SFN SFRP2 SHISA2 SLC27A2 SLC39A8 SLC7A1 SLC7A10 SLPI SMAD2 SMOC2 SOD2 SOX10 SPI1 SPP1 SQSTM1 SSBP4 STAG2 STAT3 SYCP1 SYT11 TCF7L2 TEAD2 TERT TFDP1 THBD THBS2 TIMP4 TLE5 TRIM28 TRIM62 ULK2 UPP1 VTN VWF WIF1 WNT5A WNT7B WRAP53 YWHAQ ZIC1
Column: pnas.2322203121.sd15.xlsx-Sheet1-EI24

Genes (331): ABHD5 ACAT2 ACTR3 ADAM12 ADAM17 ADGRF4 ADGRF5 AGO2 AGR2 AK3 AKT2 ALDH3A2 ALDOA ALYREF APLP2 APOA5 AR ARC ARG1 ARRB1 ASPA ATF3 ATOH1 ATP1A1 ATP5MK ATP6V0B ATP6V0D2 ATP6V1B1 ATP6V1C2 ATP6V1E1 AXIN2 B4GALT1 BASP1 BBC3 BCAR1 BCAS1 BCAT1 BCL9 BEX1 BIN2 BMF BPIFB1 BTG1 BTRC CAB39 CACNA1B CADM1 CADM2 CALB1 CALHM2 CALR CBR3 CBY1 CCKAR CCL11 CCL5 CCND3 CCNG2 CD200 CD22 CD24 CD55 CD93 CDH17 CDH3 CDK6 CEP192 CIITA CISH CKAP5 CLCN5 CLDN1 CLDN18 CLDN3 CLDN4 CLDN6 CLDN8 CLEC7A CNTROB COL16A1 COL20A1 COL2A1 COL3A1 CORO1A COX7C CREB1 CRMP1 CSF2RA CTSZ CUEDC1 CYP2B6 CYSTM1 DAAM2 DAG1 DAP DBN1 DCAKD DCXR DDIT3 DENND5A DPY19L2 DPYSL3 DRAXIN DTX3 DVL3 E2F1 ECM1 EDEM2 EIF4EBP1 ENG ENOX1 ENTREP1 EP300 EPAS1 ESR2 ETS1 EVPL EZH2 FABP3 FAM162A FASLG FBP2 FES FGF10 FGF4 FGGY FLNB FLRT3 FLT1 FMO1 FOS FOXE1 FURIN FUS FXYD1 FZD10 GAB1 GABRP GAD2 GCNT1 GDF3 GJA1 GJB2 GJB3 GJB5 GJB6 GLRX2 GLRX5 GPM6B GPRC5A GPX3 H2AX H2AZ2 H4C1 HACD2 HBEGF HDAC1 HES1 HJV HLA-DRA HMBS HMG20A HNF1A HSD3B1 HSPB1 ICAM1 IDH1 IFNG IGSF6 IKBKB IL15 IL36R INKA1 IRF8 ISG20 ITGB1 ITPR2 ITPR3 JAML JUNB KCNE1 KIAA1217 KLK8 KRT14 KRT19 LAMA2 LAMB2 LARP7 LFNG LIG1 LONP2 LTC4S LY6S MAP7 MAPK1 MCM3 METRN MID1IP1 MLF1 MME MMP10 MMP15 MRRF MT-ND1 MT-ND4 MUSTN1 MYBPC1 MYL12A NCALD NDUFA7 NDUFAB1 NDUFC2 NEDD4L NEK2 NHP2 NINL NOP56 NPL NPM1 NR4A2 NUP88 OAZ1 OGN OPRK1 OTOGL PARM1 PAX3 PAX6 PCDH7 PCGF5 PFKL PGRMC1 PHYH PLA2G1B PLD3 PLIN2 PLIN5 PLK1 PLK4 PMM1 POLA2 PPP1R14B PRKD3 PRMT5 PROM1 PSIP1 PSMB10 PSMB4 PSMB5 PSMB8 PSMB9 PSMC2 PSMC4 PSMC6 PSMD14 PTPN14 RABEP2 RANBP1 RASA3 RBP1 RBPMS RCN2 REEP5 RETSAT RFESD RFNG RGS1 RNF128 ROBO1 RPL11 RPL14 RPL23A RPS27A RRBP1 RUNX1 RUVBL1 SALL1 SAMHD1 SCARA3 SDCCAG8 SEMA3B SKI SLC25A44 SLC52A2 SMAD4 SMIM5 SNRPG SOCS1 SORD SP1 SPINT2 SPON2 SPRED1 SPTB SRGN SRP9 SSRP1 TAGLN2 TCEAL9 TESC TGFBI TGIF1 TIMP3 TMEM54 TMX1 TNC TNFAIP2 TNFRSF1A TNFSF11 TNK2 TNNT2 TP63 TPBG TPM1 TSPAN1 TSPO TUBA4A TXNIP TYROBP UBE2F UBE4A VAMP5 VAV2 VCAM1 VEGFA VSIG1 WASF3 ZBP1 ZFHX3 ZIC2 ZIC5
Column: pnas.2322203121.sd15.xlsx-Sheet1-SESN2

Genes (327): ABCA2 ABI1 ACTG1 ACTN2 ADGRB2 ADGRL4 ADH4 AGK AGO3 AGR2 AKT3 ALCAM ALDOA ALPL AMD1 ANAPC11 ANO6 ANXA2 AP1S3 APC APOA2 APOA4 APOB APOD APOE ARHGAP45 ASB15 ASRGL1 ATF3 ATL1 ATP2A1 ATP5F1A ATP5ME ATP8A1 B2M BBC3 BCKDHA BCL2L13 BEX1 BHLHE40 BIN2 BMP2 BMP4 BRCA1 C1QTNF3 CACNA1D CAVIN3 CCDC3 CCL13 CCL2 CCL4 CCNA2 CD200 CD36 CD8A CDA CDH18 CDK1 CDKN2A CDKN2B CDO1 CELSR1 CENPI CHCHD10 CITED4 CKS2 CLASP1 CLDN10 CLDN15 CLDN3 CLDN4 CLDN8 CLDN9 CMTM7 CNN2 COCH COL4A3 COL5A2 COMMD3 COPS9 COX5A COX8A CPE CPNE3 CPNE4 CRKL CSE1L CSNK1A1 CTNNA1 CTNNB1 CTSB CTSL CXXC1 DBNL DCBLD2 DDAH2 DEFB1 DIO3 DLD DNAJB13 DNAJC3 DSG4 DTX4 DVL2 E2F5 ECM2 EEF1A2 EEF1D EGR3 ELAVL3 ERCC1 ERCC6L ERP29 ESRP2 ETS1 EXOC6 EXTL1 FGF1 FGF17 FLRT3 FOSL1 FOXI1 FST FXYD2 FZD2 FZD7 GAB2 GALM GAP43 GATA3 GBX2 GDF5 GDPD1 GNE GOLGA7 GPC4 GPER1 H2AZ1 H2BC13 HAUS2 HERC6 HES5 HMGN2 HMGN3 HMGN5 HNRNPA0 HOXA10 HOXB7 HP HS3ST1 HSPA5 HSPB1 HSPB7 ICAM2 ID1 IDH1 IFI16 IFT57 IGFBP3 IGFBP7 IGSF1 IL15RA IL1A IL2RA IL31RA INPP5B IRX1 ITGA6 ITGAL ITGB1 ITGB7 ITGB8 ITIH5 JAK1 JARID2 KAT2B KCNAB3 KDM5B KDR KLF5 LAMB3 LAP3 LDHA LFNG LIMD2 LLGL1 LMO2 LUZP1 MAML1 MAP1LC3A MAP2K1 MAPK3 MAX MDM2 MFAP2 MITF MLLT3 MMP11 MMP7 MORF4L2 MRPS6 MT-ND2 MT-ND3 MUC4 MYB MYF6 MYH10 NCAM1 NDUFA6 NDUFB9 NECTIN3 NEU1 NEUROD1 NEXN NF1 NHP2 NME5 NNMT NOL4 NR2F6 NUMA1 NUP205 NUPR1 OTOL1 PAM PDIA4 PDLIM3 PERP PFKP PGBD1 PGLYRP1 PHLDA2 PIAS2 PIK3R5 PIM1 PIN1 PIN4 PLK2 PODXL POLE POLR3D POLR3G POU2AF1 PRDX4 PRG2 PRIM1 PSMB5 PSMB6 PSMB8 PSMB9 PSMC1 PSMC3 PSMC5 PSMD1 PTTG1 PWP1 RCC2 RCL1 REM2 RGS4 RNASE4 RNF13 RPL13 RPS24 RPS27A RUNX1 RUNX3 S100A10 S100A4 S100A6 S100B SBSPON SCD SEC11C SERPINB2 SERPINC1 SKOR1 SLC25A4 SLC26A4 SLC2A1 SLC2A4 SLC35C1 SLC7A7 SLC7A8 SNRPN SOX11 SOX17 SP1 SP5 SPRR3 SQSTM1 STK39 STXBP1 SUSD5 TAF7L TBL1XR1 TBP TCEAL9 TEAD2 TECR TEKT2 TFCP2L1 THBS1 THY1 TMEM158 TMPRSS2 TNC TPM1 TSC22D1 TSPAN1 TSPAN10 TSPAN5 TSTD1 TUBA1B TUBB TUBGCP2 TWF2 TXNIP TYROBP UQCRB VAV3 VCPKMT WNT7B XBP1 YWHAB ZFAND5 ZIC3
Column: pnas.2322203121.sd15.xlsx-Sheet1-ATM

Genes (324): ABLIM1 ACO2 ACSL4 AGO4 AGR2 AHCTF1 AKAP1 ALOX5AP AMHR2 ANAPC15 ANP32A ANXA1 ANXA2 AOC3 APEX1 APOH AR ARHGDIG ARL4C ASB12 ATOH1 ATP1B1 ATP2A2 ATP5F1B ATP5MC2 ATP6V0A4 ATP6V1B1 ATP6V1C2 AUTS2 BCL2L14 BCL9 BEX4 BMP7 BOLA2 BRDT BST2 CAB39L CACNA1E CADM2 CAPSL CASP6 CAV1 CCDC89 CCL20 CCNA2 CCNB1 CD248 CD34 CD3E CD44 CD79A CD9 CDC20 CDH2 CDH6 CDK1 CDK19 CDKN2B CDS1 CEACAM1 CEACAM21 CELSR2 CFAP36 CHGA CHP2 CHPF CKM CLCN2 CLCN5 CLDN10 CLDN14 CLDN17 CLEC11A CLEC16A CLEC6A CLU CMPK2 CNTFR COL14A1 COL1A2 COL6A3 COPRS CORO1A COX5A COXFA4 CP CPE CPM CRY2 CSF2 CTBP1 CXADR DBF4 DCXR DDAH2 DDX52 DEK DHH DHPS DLK1 DNAAF2 DPYSL5 EBP EDA EDIL3 EGR3 ELAVL4 ELF1 ELF5 ENO1 EP300 EPCAM EPDR1 ERCC4 ETHE1 ETV5 F8 FAM107B FAM234B FASLG FGF10 FGF18 FIS1 FKBP3 FMO1 FMR1 FOXN1 FXYD3 FXYD5 FZD5 GAPDH GAS1 GBE1 GCSH GGT7 GPC3 GPRC5D GRB2 GRIN2B GRPR GSN GYS1 HAO1 HEY1 HIF1AN HMGN3 HNRNPA3 HOXC10 HSPA1B HSPG2 ICAM4 IDI1 IGFBP1 IGFBP2 IGFBP6 IL1A IL2RB INHBA IRF9 IRGM ITGAV JARID2 KCNJ4 KDELR3 KDM2B KHK KRT14 KRT5 KRT7 L1TD1 LAMA3 LAMC1 LAPTM5 LGALS1 LGR6 LLGL2 MAF MAML2 MAP2K3 MAP2K5 MAPK10 MARCKSL1 MCM2 MDM2 MGST1 MIMS2 MKNK1 MMP7 MOGAT1 MSTO1 MSX1 MTTP MYBPC3 MYO16 MYOD1 NDN NDUFB4 NIBAN2 NKX3-2 NPM1 OSBP2 PAFAH1B1 PAPPA2 PARM1 PCLAF PCOLCE PDGFA PDIA2 PECAM1 PERP PFN1 PGAM1 PGR PHF8 PHLDA3 PHTF2 PIGX PIK3R1 PKD2 PKIG PLCG1 PLN PLXND1 PML PPARD PPM1A PPP1CC PPP1R13L PPP1R14A PPP2R1A PRDX3 PRIM2 PRKAB1 PRKAR1A PRKCA PRR15L PRR32 PSCA PSMB10 PSMB6 PSMB7 PSMC2 PSMC4 PSMC6 PSMD2 PSMG1 PTAFR PTCH1 PTH1R PTMA PTPRB RASGRP2 RB1 RBP1 REEP1 RELB RHOU RIPK3 RND3 RNF128 RPL14 RPS6KA1 S100A1 S100A11 S100A6 SAA1 SATB1 SCAMP1 SCD5 SDCBP SELL SENP2 SFN SGK1 SGMS1 SH3YL1 SLC12A2 SLC13A4 SLC19A2 SLC25A10 SLC25A5 SLC36A2 SLC39A10 SLC44A3 SLURP1 SMAD6 SMARCC1 SOX9 SPATA6 SPINT2 SPOCK2 SPP1 SPR SUCLG1 SULF1 SYT13 TAB1 TAF10 TBX2 TENM4 TFF3 TINAGL1 TLE5 TLN1 TLR1 TM4SF5 TMEM119 TMEM204 TMEM234 TMSB10 TNFAIP3 TPD52 TSC1 TSPAN14 TUBB TUBG2 UBE2B UBE2D1 UBTF UNC119 UQCRB VANGL2 VTN ZNF195
Column: pnas.2322203121.sd15.xlsx-Sheet1-ATR

Paper: PMC11252802 (part 3 of 16)
